Paper: PMC4608705
Gene lists read by software from the paper's tables and supplementary files (Rummagene). Names were converted to human gene symbols, whatever the organism studied; row order is not kept.

Column: pone.0140695.s001.doc-0-Gene
Caption: analyses of the 17 SNPs against quantitative traits were conducted in the PCOS group (**S1 Table**)  Association analysis of quantitative traits with genotype in women with PCOS, adjusted for BMI.(DOC)  Click here for additional data file
Genes (9): INSR AOPEP YAP1 HMGA2 TOX3 THADA FSHR DENND1A LHCGR
